Paper: PMC3540132
Gene lists read by software from the paper's tables and supplementary files (Rummagene). Names were converted to human gene symbols, whatever the organism studied; row order is not kept.

Column: v1.xml-Table_3-Gene_Symbol
Genes (17): CD19 CSRP2 CST6 DPYSL4 DUSP5 EGR1 HES6 IGFBP6 LGALS7 LXN MT1F MT1G RASD1 SMAD3 SOCS1 TCEAL1 THY1

Column: v1.xml-Table_4-Gene_Symbol
Genes (11): CCL20 CTSL HDGFL1 HSPA2 MAP7 MMP9 NMB NNAT RPL10L STMN3 TKTL1
